Source: Rummagene, which extracts columns of genes from supplementary tables. Genes are given as human symbols even where the study used another organism, and not in the table's order.

Genes (11): COMP FGFR3 FLNB EBP SLC26A2 ARSB IDUA GALNS SOX9 COL2A1 TRPV4
Column: 13023_2020_Article_1415.nxml--Gene
Caption: and cartilage, leading to disproportionate short stature and abnormalities of the extremities and spine [**1**]  Skeletal dysplasia with significant spinal manifestationsaFGFR3COL2A1SLC26A2FLNBTRPV4COMPSOX9EBPCOL1A1COL1A2IDUAGALNSARSB

Paper: PMC7313125
